Source: Rummagene, which extracts columns of genes from supplementary tables. Genes are given as human symbols even where the study used another organism, and not in the table's order.

Genes (6): SERPINB1 SERPINB6 SERPINA1 SERPINB5 SERPINA4 PI3
Column: materials-15-05791.nxml--Specimen
Caption: Based on the three acceptance criteria, the results are listed in **Table 7**  Test results for comparison with acceptance criteria in ACI 374.1-05PositivePI1PI2PI3PI4PI5PI6RI1Acceptance criteria

Paper: PMC9415659
